Paper: PMC10591836
Source: Rummagene, which extracts columns of genes from supplementary tables. Genes are given as human symbols even where the study used another organism, and not in the table's order.

Column: NIHMS1933909-supplement-6.xlsx-Fig_6B_anti-acetyl_lysine_IP-Gene_name
Caption: In acetylated-lysine IP fractions from mock treated CEs (siNonT), 257 acetylated peptides were identified (**Table S6**)
Genes (198): ACAD11, ACSS2, ACTB, ADAMTS15, AFF1, AFF4, AGPS, AKR1D1, ALDOA, ANXA1, ASCC3, BCL9L, BLVRA, BRD2, BRF1, BTF3L4, CASP8AP2, CCT6A, CDA, CDK1, CLK4, CLTA, CREBBP, CSNK1G3, CSRP1, CTTN, CXXC1, DBI, DBNL, DDX46, DRAP1, DRC7, ECI2, EEF1A1, EEF1G, EEF2, EIF4B, EIF5A2, ENO1, EP300, EPRS1, ERF, ETS1, FASN, FAU, FEN1, FKBP3, FOSL2, FOXF1, FSCN1, GAPDH, GARS1, GMNN, GNPAT, GSTO1, GTF2F1, H1-2, H1-4, H2BC18, H2BC21, H3-3A, H4C1, H4C7, HDAC7, HMGA1, HMGCS1, HNRNPA1, HNRNPC, HNRNPK, HNRNPM, HNRNPR, HNRNPU, HSDL2, HSP90AA1, HSPA1B, HSPA8, IMPDH2, ING4, INTS4, JADE2, JADE3, KANSL3, KAT7, KMT2C, LARP4B, LIPH, LMNA, LURAP1L, MACF1, MAML1, MAP4, MCM4, MCRIP2, MEAF6, MIF, MRE11, MRGBP, MRTFB, MYC, MYG1, NAA50, NACA, NAE1, NAT10, NAT8, NCOA2, NMT1, NSUN2, NUCKS1, NUCLEOLIN, PAICS, PAK2, PARVA, PCLAF, PDAP1, PDLIM2, PEX19, PGAM1, PHF20, PMS2, PNISR, PPIA, PPM1G, PPME1, PRDX1, PRKDC, PRRC2C, PSAT1, PSMB3, PSMD4, PTGES3, PTMA, PTMS, PXN, R3HDM4, RAPH1, RBM14, RBM26, RBMX, RFC1, RNF214, RPL10, RPL10A, RPL14, RPL23, RPL24, RPL34, RPL35, RPL36AL, RPL38, RPL7A, RPS11, RPS18, RPS19, RPS20, RPS3A, RPS6, RPS8, S100A11, SERBP1, SET, SLCO4C1, SMC2, SMC3, SMNDC1, SNCA, SNX1, SRP9, STMN1, SUB1, SYNC, TALDO1, TBC1D4, TCOF1, THG1L, THRAP3, TKT, TMOD3, TMSB10, TRIM33, TUBB, TUBB4B, UBN2, VIM, WBP11, WRN, XIRP2, XRCC5, XRCC6, YAP1, YWHAZ, ZNF157, ZNF165, ZNF177, ZNF658, ZSCAN22, ZSWIM9, ZYX

Column: NIHMS1933909-supplement-6.xlsx-Fig_6C_overlap_between_KD-Gene_name
Caption: In acetylated-lysine IP fractions from mock treated CEs (siNonT), 257 acetylated peptides were identified (**Table S6**)
Genes (34): BCL9L, CASP8AP2, CREBBP, DBI, DBNL, EIF5A2, EP300, FOXF1, H1-4, H3-3A, H4C1, H4C7, MAML1, MYG1, NCOA2, NSUN2, NUCKS1, PDLIM2, PEX19, PRKDC, PTMS, RPL14, RPL24, RPL35, RPS11, S100A11, SNCA, STMN1, TALDO1, TCOF1, THG1L, TMSB10, XRCC6, YWHAZ
